Gene lists read by software from the paper's tables and supplementary files (Rummagene). Names were converted to human gene symbols, whatever the organism studied; row order is not kept.

Genes (13): MMP2 MMP3 MMP12 TIMP4 MMP10 TIMP1 MMP16 MMP13 MMP8 MMP14 MMP9 TIMP3 MMP7
Column: nihms-1581482.nxml--MMP_TIMP
Caption: this pathophysiologic process and suggesting that interruption of a single participant may be inadequate (**table 1**)  Summary of MMP and TIMP contributions to plaque vulnerability and angiogenesis as well as current data on selective MMP inhibitorsMMP-1MMP-2MMP-3MMP-7MMP-8MMP-9MMP-10MMP-11MMP-12MMP-13MT1-MMPMT3-MMPTIMP-1TIMP-2TIMP-3TIMP-4

Paper: PMC7196926
